Gene lists read by software from the paper's tables and supplementary files (Rummagene). Names were converted to human gene symbols, whatever the organism studied; row order is not kept.

Genes (11): ACSL6 CBR1 ENO3 EPHX2 IDI1 MAOA MAPKAPK2 OSTC PCTP PLA2G4A UROD
Column: curroncol-30-00193.nxml--Gene
Caption: analysis was applied to further identify the optimal prognostic genes. Finally, 11 FAM-related genes (**Table 1**)  Eleven fatty acid metabolism-related genes detected using LASSO regression analysisCBR1MAOAENO3OSTCURODPCTPMAPKAPK2PLA2G4AEPHX2ACSL6IDI1

Paper: PMC9955245
